Source: Rummagene, which extracts columns of genes from supplementary tables. Genes are given as human symbols even where the study used another organism, and not in the table's order.

Genes (10): ATP5PF, F10, F11, F12, F2, F3, F5, F7, F8, F9
Column: plants-14-02324.nxml-Table_4-Principal_Components

Paper: PMC12349551
